Source: Rummagene, which extracts columns of genes from supplementary tables. Genes are given as human symbols even where the study used another organism, and not in the table's order.

Genes (17): KYNU, DCP1A, SIGLEC10, RELB, TRAF1, CAST, HSF1, IDO1, NFKB2, NCOR1, TP53BP1, NDRG1, NFKB1, SIRT1, TNFAIP2, PML, USP15
Column: ijms-20-01241.nxml--Protein_Name
Caption: revealed a prominent enrichment of binding motifs for several key immunoregulatory kinases, including GSK3α/β (**Table 4**)  Phosphoproteome: Enrichment of Gene Ontology (GO-) annotated kinase binding motifs in significantly regulated phosphopeptides identified via LC-MS/MS analysis. Kinases binding to binding motifs enriched within the peptides with significantly increased phosphorylation were analyzed using the group-based prediction system 3.0 (http://gps.biocuckoo.org/)ATMCaMK1CaMK2CDK1CK1CK2A1CK2A2GSK3A/BMAPK11MAPK12MAPK13MAPK14PHKA2PHKB

Paper: PMC6429050
